Paper: PMC8228821
Source: Rummagene, which extracts columns of genes from supplementary tables. Genes are given as human symbols even where the study used another organism, and not in the table's order.

Column: genes-12-00838.nxml--Gene
Genes (13): FASN PDHA1 CD36 CPT1B PLIN2 GAPDH H6PD PFKP LDHA SLC2A1 YWHAZ TXNRD1 ACACA
